Paper: PMC8740777 (part 2 of 2)
Source: Rummagene, which extracts columns of genes from supplementary tables. Genes are given as human symbols even where the study used another organism, and not in the table's order.

Column: FSB2-36-0-s001.xlsx-Table_S5-Unnamed_33
Caption: Reactome Pathway Database https://reactome.org/ or Metascape https://metascape.org/ and the results are provided in Tables **S3**  Table S1‐S6  Click here for additional data file
Genes (207): KHDRBS1, TYMS, PEG10, FOXM1, CYCS, UBE2T, CKS2, NUDCD2, HNRNPD, CDCA3, PDAP1, PHGDH, DDX46, SRP9, PTTG1, BIRC5, NAP1L1, HNRNPDL, JPT1, BUB1, ANP32B, CENPM, LDHB, CKS1B, CTNNAL1, ANP32A, SET, SRSF2, PPM1G, RRM2, SFPQ, CCT4, PRR11, HDAC2, RANBP1, CBX3, TUBB, TUBB4B, PSIP1, LMNB1, FABP5, NUSAP1, HDGF, KPNB1, LSM3, SEPHS1, HSPE1, SRSF3, CENPA, CENPV, ILF2, DNAJC9, SNRPE, RBMX, CCNB1, HMGB3, RPSA, RPA3, HNRNPA2B1, PLK1, ZNF326, NT5DC2, PAICS, RAD21, KCNMA1, HMGB2, HNRNPH3, NUCLEOLIN, HNRNPAB, HMMR, TROAP, HNRNPA3, XRCC5, C12orf75, HNRNPC, CCT5, PTMA, HNRNPA1, CACYBP, CENPE, KPNA2, MRPL51, HMGA1, CMSS1, RPL39L, GINS2, ANP32E, CENPW, TACC3, DLGAP5, PBK, SNRPC, BZW1, SMC4, DUT, RAN, CCT2, RRM1, HMGN2, HMGN1, HSP90AB1, ZWINT, SMS, LSM7, CDC20, STMN1, HP1BP3, YBX1, SNRPF, CEP55, SGO2, LSM5, FBL, UBE2C, GTSE1, SKA2, ARL6IP1, TPX2, PTMS, ENO1, PARP1, NUCKS1, SNRPB, SMC2, LDHA, FUS, CENPH, HSPH1, CAV1, NASP, EXOSC8, HNRNPR, LMNA, PA2G4, PCLAF, H2AZ2, PRC1, VDAC3, EIF4EBP1, SNRPD1, DTYMK, PIMREG, PRKDC, PNN, NHP2, HNRNPM, TOP2A, NUF2, CCT6A, HSPD1, DDX39A, CCNB2, KIF4A, HMGB1, RPS17, MAD2L1, TUBA1B, BANF1, SRSF7, AURKA, SSRP1, SNRPA, H2AZ1, HSP90AA1, SLC25A5, ALYREF, SNRPG, SNRPA1, TMPO, MKI67, MCM7, CENPF, TUBA1C, CKB, CDKN3, MZT2B, MZT1, DNMT1, SOX2, HNRNPU, DEK, TMSB15A, DEPDC1, NPM1, CENPN, ASPM, HNRNPK, UBE2S, PTGES3, ODC1, TK1, XRCC6, PHF19, KIF20B, TPM3, RPLP0, CENPU, H2AX, SERBP1, VIM, CKAP2, CBX1, GGH, NUDT1, LSM4, HNRNPH1, TCP1

Column: FSB2-36-0-s001.xlsx-Table_S5-Unnamed_37
Caption: Reactome Pathway Database https://reactome.org/ or Metascape https://metascape.org/ and the results are provided in Tables **S3**  Table S1‐S6  Click here for additional data file
Genes (204): STAT1, NT5E, TFPI2, CD82, POMP, CXCL9, ATP2B1, CH25H, CRYAB, OPTN, TGIF1, IL7R, OASL, CA12, WARS1, DRAP1, FTH1, GYPC, HMGA2, RDX, VEGFC, CSF3, LGALS3BP, ANPEP, HLA-DQA1, CTNNB1, CARD19, IFI27, IFI16, MAFB, LGALS1, PSME2, IFI35, GBP1, IFNGR2, PHLDA2, INHBA, PLPP3, GBP3, CCL2, RNF114, SLC2A6, SLC25A37, PLAAT4, C1R, IGFBP7, IFITM1, HLA-DRB1, DAXX, TCIM, HPCAL1, NINJ1, GNG11, SLC39A14, NFKBIZ, ANXA5, LGALS3, IFI6, HLA-DRA, RIPK2, TNFAIP6, AIM2, NUB1, IL6, IFIT3, CEBPD, PSMB9, HLA-DPB1, RND3, CYBA, CD83, RNF213, PARP14, BTG3, PSMA6, SAT1, HLA-A, APOL2, MGLL, CCND1, FOSL1, GPR84, AKR1B1, RAB42, TNFRSF1B, APOBEC3G, GBP5, IRF1, BID, TOP1, HLA-DMA, TNIP1, INSIG1, WTAP, PLAUR, PSMB7, VAMP5, TIMP1, ISG20, IL6ST, GBP2, SERPINE2, TAP1, SOD2, UBE2L6, TGM2, CXCL11, DNAJA1, TYMP, POU2F2, DES, SLC43A2, NRP2, PDPN, BST2, LMO4, IL11, TAPBP, CDCP1, NAMPT, LY6E, ACSL1, DNPEP, HLA-DPA1, SOCS1, HMGA1, PTGS2, SIGIRR, TMEM54, AK3, BTG1, CCL7, XIRP1, CBR3, HLA-E, SOCS3, ADGRE5, TMEM158, C1QTNF1, CAVIN3, TNFRSF18, IDO1, HLA-DQB1, IL32, APOL3, SQOR, MAP1LC3A, MT1E, IER2, CCDC85B, MAN1A1, CIITA, CAMK2N1, PDLIM4, PSMB10, HLA-B, CSF2, CTSD, PMAIP1, CXCL8, LIF, S100A6, COXFA4L3, CD44, PTX3, S100A13, GFPT2, MT1F, C1S, CD74, CCL8, LAP3, PSMB8, CXCL10, TNFAIP8, B2M, DNAJB6, CEBPB, ITGB8, IFI44L, NFKBIA, JUNB, ASS1, GBP4, S100A16, TRAF1, BATF3, DDIT4, IER3, ELN, PTGES, ISG15, HLA-C, TMEM132A, PSME1, GCH1, CTSC, S100B, GSTO1, TNFAIP2, CTSS, FXYD6, SP100, MT2A

Column: FSB2-36-0-s001.xlsx-Table_S5-Unnamed_41
Caption: Reactome Pathway Database https://reactome.org/ or Metascape https://metascape.org/ and the results are provided in Tables **S3**  Table S1‐S6  Click here for additional data file
Genes (246): ABTB1, LYN, IL11, HLA-DRA, IER3, ATP2B1, ACSL1, NT5E, CSNK1E, ODF2L, BTN3A2, CEBPB, ARID5B, RAB31, ANPEP, WTAP, GYPC, SERPINE1, NOS2, HLA-DMA, CARD19, TFPI2, NINJ1, TGIF1, PSME2, LIMK2, KYNU, TNFAIP6, ATG3, PIM2, STAT1, CCL3L1, IL1A, UBE2L6, ALDH1A3, TAP1, PTGS2, RAB13, MAP1LC3A, RCN1, NFKBIA, CCL20, MTHFD2, SP100, PSMA6, IFI44L, PPP1R12A, ZC3H12A, HIF1A, QSOX1, SLC43A3, OSGIN2, DNAJA1, PDE4DIP, RND3, IFIT3, JUNB, SDC4, SMOX, LIF, RGS3, RIPK2, DESI1, HLA-A, COXFA4L3, LAP3, SP110, RCAN1, CXCL8, HMGA2, GNG11, OAF, IL7R, NRP2, NFKBIZ, CCL2, GSTO1, PKIG, PLEKHO1, TNFSF10, HLA-DRB1, IL6, MT1E, CCL3, BCAT1, HLA-C, MPG, ACSL4, ARPC1B, ATF3, GBP1, ELN, TNFAIP2, CCND1, CCDC71L, TGM2, FOSL1, BID, LMO4, PSMB8, C1S, UPP1, TMEM132A, IL1B, SOCS3, CXCL5, INSIG1, TIMP1, EIF1AY, ADORA2A, DRAP1, FEZ1, ASCL2, LIMD2, CTSD, GPR84, EIF4EBP1, PPIF, RRAD, UGCG, AIM2, SLC16A3, CXCL1, LGALS9, NRK, TCIM, UBC, SOD2, SERP1, PARP14, GLRX, HLA-B, PSMB7, ADM, RPL28, TYMP, CHI3L1, S100A6, FTH1, CDCP1, SLFN5, CCL8, CYBA, MAFB, MGLL, ISG15, TMEM158, PDLIM4, SRGN, MAN1A1, WARS1, ATP13A3, CYB5R2, PSME1, GBP3, CXCL3, HMGA1, TSC22D1, IFI27, S100A13, ACKR3, CEBPD, NHERF2, PAPPA, C1R, TNFRSF1B, EVA1A, INHBA, VEGFC, C1QTNF1, IDO1, DES, FOXP1, POU2F2, IL32, PLPP3, CCL7, CXCL9, TNFAIP3, ZEB2, RAP1B, FXYD5, COL7A1, GCH1, WNT5A, SLC39A14, GFPT2, PTGES, BIRC3, NAMPT, CD274, POMP, MRPL52, ANXA5, CLDN4, P2RX4, ICAM1, MT2A, OPTN, CSF3, BATF3, B2M, CXCL6, SERINC2, PMAIP1, CASP4, PDPN, GBP2, SMIM3, CD82, ISG20, OAZ1, PSMB9, ST3GAL4, CXCL2, PSMA5, METRNL, HLA-E, SLC25A37, BCL2A1, MAFF, SLC39A8, GBP5, PLAUR, TNFAIP8, UBALD2, PSMB10, IRF1, BET1, SERPING1, CSF2, TRAF1, DDIT4, CD74, HLA-DPA1, VAMP5, SAT1, IFI16, ITM2C, PLTP, TNIP1, CTSS, EIF4A1, DUSP1, CDV3, RAC2

Column: FSB2-36-0-s001.xlsx-Table_S5-Unnamed_45
Caption: Reactome Pathway Database https://reactome.org/ or Metascape https://metascape.org/ and the results are provided in Tables **S3**  Table S1‐S6  Click here for additional data file
Genes (645): ZNF326, SACS, HAT1, DKC1, SHMT2, TUBA1B, DDX39B, BRCA1, ZWINT, MTFR2, MAGOHB, ODF2, DHPS, ACTL6A, PMF1, EZH2, TRIP13, HPRT1, EXOSC8, CENPH, CENPL, DDX39A, MTCL2, FAM111A, ANAPC11, RPL39L, MEX3A, CENPA, CCDC18, ROCK2, PTN, RIF1, ARMC1, CCDC34, HNRNPM, FABP5, HNRNPUL1, VPS29, TOPBP1, CHEK1, RCCD1, KIFC1, TMEM160, KIF2C, SHCBP1, ISCA2, NCAPG2, CDK1, NES, H2AX, RACGAP1, NDC80, ANP32B, ASF1B, PSMD14, UHRF1, SRRM1, TPM3, MCM7, QSER1, BARD1, LRRCC1, YWHAH, LSM3, CCT6A, TMPO, ANLN, TEX30, NUP35, HDAC2, SAP30, HMGB1, PGP, TTF2, MRPL51, ARHGAP11A, IPO5, FZR1, NEK2, RAB8A, ASRGL1, LSM6, HAUS6, H2AZ2, CENPX, DEPDC1, FBLN1, KHDRBS1, SKA2, CDC20, C21orf58, RFC4, CGGBP1, KIAA0586, SMARCE1, PDAP1, RAN, HNRNPR, PNN, HNRNPDL, CENPK, PIMREG, IMMP1L, UBALD2, SAFB, DAZAP1, CENPC, DCAF7, TRIM28, PARP2, NSMCE4A, CDK5RAP2, CCDC167, SPDL1, RAD21, MRPL39, MYH10, ZNF706, ARHGAP21, SRP9, ERH, POP7, CYCS, RTKN2, TRA2B, HSPH1, MND1, EMP2, VDAC3, TCEA1, EIF5, PAGR1, CKB, MELK, PHGDH, SNRPC, RAD23A, GAS2L3, HNRNPL, TPRKB, SLTM, CCNB1, HNRNPUL2, KIF11, LMNA, PHF19, PA2G4, CBX5, CCDC77, SAPCD2, CDC27, STIL, NIPBL, UPF3B, SRSF10, KNSTRN, CPAP, ORC6, HMGB3, ILF3, RBM25, ALYREF, TUBB, GTF3A, CCT5, LRR1, CKAP5, CENPO, TFAM, HNRNPD, PRR11, PAICS, HMGN1, SAC3D1, CALM2, PARP1, HSPA8, NHP2, FANCI, NUDCD2, BRCA2, CEP57, EFNB2, PEG10, INCENP, TK1, NUDT15, UQCC3, ASF1A, GMNN, MAD2L1, DTYMK, SOX11, BIRC5, CMC2, SPA17, BRIX1, CDKN2D, SYNE2, TEDC1, PHF6, NOP58, GLOD4, PCM1, NT5DC2, CKAP2L, COQ2, BANF1, NONO, PRC1, AAK1, VRK1, HNRNPK, PRPSAP1, EXOSC9, AURKB, NUCLEOLIN, COA1, KIF15, KATNA1, SMC3, KRR1, TRIM59, PRRX1, CLSPN, ODC1, NAP1L4, HJURP, HELLS, CD320, C12orf75, CBX1, HNRNPC, JADE1, CEP295, H4C3, NSD2, XRCC6, RHEB, DDX10, TCOF1, HNRNPH1, CIT, SET, GSPT1, ZWILCH, NUP107, RBBP7, MYBL2, GINS2, CDKN2C, TIMELESS, CEP55, SNRPA1, SEPTIN10, TUBG1, MNS1, SRRT, ENO1, UBTF, PSAT1, CALM1, LSM5, PRIM2, HNRNPAB, HCFC1R1, BUB1B, KMT2A, MTHFD1L, MRPL11, TDP1, MYEF2, NEIL3, SMTN, PSRC1, FZD2, HYLS1, CENPS, DNMT1, SEPTIN7, SMS, SNRPG, TIPE1, TM4SF1, SPAG5, NCAPH, SNRPB, GOT1, CENPM, TMEM97, EZR, H1-10, CCNF, MRPL3, HMGXB4, HAUS4, GPN3, HMGN3, DBF4, RNF26, MZT2B, PSMC3IP, KIF18A, SRSF2, BCLAF1, GLRX5, ECT2, U2SURP, ZMYM1, ZNF511, HNRNPA1L3, CEP135, SNRPE, SAE1, SNRPA, HNRNPU, HNRNPA2B1, SF3A3, MIS18BP1, ANXA3, PARPBP, CDCA5, NRG1, ANKRD11, CCT2, REEP4, FUBP1, SGO2, DDX46, HSP90AA1, WEE1, DCXR, CDCA4, BAZ1B, RBM8A, FOXG1, UBE2S, SNX5, ATAD2, POC1A, EBP, PHIP, CNIH4, RPP30, FOXM1, CKAP2, SEPHS1, SMCHD1, TCP1, MKI67, PAFAH1B3, CBR3, CCDC88A, OIP5, F2R, COMMD4, THOC6, NUP37, PPP2R3B, CENPU, DEK, KRAS, SMC1A, NUDT1, LRRFIP1, POLE3, NUP62, PXMP2, TOMM40, FEN1, GMPS, ARL6IP1, PCBP1, TROAP, CEP78, EMP1, CCNB2, GTSE1, CENPF, JPT1, MXD3, PSIP1, RBMX, CDCA2, CENPE, DESI2, NUSAP1, PPP1R12A, NPM1, LBR, UACA, PPIH, CTBP2, CELF2, PRKDC, HDGF, BUB3, ANP32E, DLGAP5, EIF3A, RFC3, KIF4A, ZC3H13, RUVBL1, IKBIP, SMARCA4, KNL1, ESCO2, HSPD1, DNAJC9, NCAPG, GDI2, FOSL1, RAD51C, LMNB2, RFC2, MGME1, KIF23, RRM1, MASTL, ITGB3BP, G2E3, PBK, MZT2A, ALDH7A1, CDCA8, C9orf40, SUGP2, TCERG1, NAE1, BRD8, RSRC1, SMARCC1, SKA3, ANP32A, GRK6, CKS1B, XTBD1, PCNT, PTTG1, TUBB4B, LSM4, MTHFD1, DUT, KPNB1, PPP2R5E, SAFB2, CDT1, CEP57L1, CHAF1A, TYMS, TACC3, NDE1, PIF1, HIRIP3, UBE2C, PPM1G, FH, PTGES3, NUCKS1, SNRNP40, USP13, BUB1, DYNC2I2, SMARCA5, RAD51AP1, CCDC14, EPB41L2, TXNDC12, BORA, HNRNPA3, RANBP1, CSRP2, KIF20A, RUVBL2, RABL6, MRTO4, CDKN3, FXR1, TPR, EIF2AK4, PFKP, HSPE1, HMGA1, LSM2, HNRNPA1, ACAT2, HNRNPH3, HMMR, CSE1L, USP1, SRSF7, TOP2A, KMT5A, ILF2, NMU, LSM8, SNRNP25, SLC25A5, ACYP1, MAGOH, RPA3, NASP, TPX2, CCAR1, TUBA1C, PTBP1, PPP1R35, HNRNPA0, CENPV, FUS, EMC9, CMSS1, HMG20B, TUBB2B, SNRPF, FBXO5, NF2, CDC25C, DHFR, CCSAP, TMEM237, PCLAF, FLOT1, SMC2, CDCA3, STIP1, AURKA, CASP6, POLD2, XPO1, SIVA1, TTK, RHNO1, SERBP1, CCNA2, GPSM2, HP1BP3, HAUS8, TOMM34, WBP11, CKLF, PNRC2, LDHA, COX8A, PLK1, SMC4, RALBP1, DIAPH3, CKS2, EIF4EBP1, SPC24, CENPW, TMSB15A, CCDC82, SASS6, CXCL14, EXOSC6, IDH2, SFPQ, PTMA, FBL, CTCF, CRYAB, LMNB1, UBE2T, YBX1, SCLT1, CBX3, KPNA2, CACYBP, CEP70, H2AZ1, MAP3K20, MAZ, HLTF, KIF22, RNASEH2B, SYNCRIP, XRCC5, SRSF3, LARS1, TCF3, CENPN, TUBB6, EEF1AKMT2, HMGB2, MT-ND6, UCP2, MIS18A, RBM17, SPP1, SACK1D, CNTRL, LPP, STMN1, VIM, SUPT16H, KIF5B, MACROH2A1, SUZ12, SOX2, TMEM106C, KIF14, KIF20B, MZT1, RRM2, SGO1, DEPDC1B, PPP1CC, SSRP1, TIMM10, CDC25B, CCDC59, CARHSP1, ASXL1, BCL2L12, NCAPD2, CCT4, IQGAP3, SPC25, CDC45, CENPQ, MALT1, CIP2A, G3BP1, CAV1, HMGN2, RANGAP1, UCHL5, UBE2I, TERF1, NIF3L1, SNRPD1, NCAPD3, ASPM, FANCD2, FJX1, MED21, SKA1, NUF2, CDC5L, ATAD5, PCBP2, GGH

Column: FSB2-36-0-s001.xlsx-Table_S5-Unnamed_49
Caption: Reactome Pathway Database https://reactome.org/ or Metascape https://metascape.org/ and the results are provided in Tables **S3**  Table S1‐S6  Click here for additional data file
Genes (220): CDH2, LAPTM4B, RCN2, GSTA4, LSM7, SSBP4, SP9, PABPN1, DBN1, MEST, DDAH2, SOX4, H1-10, CNIH2, SAT2, SYNE2, ZC3H13, PTOV1, ETFB, BEX3, YWHAE, SMARCE1, CENPV, GBP4, DCX, TAGLN3, HNRNPH1, BEX4, DLX2, DCLK2, ATRX, EVL, CAMLG, MLLT11, EIF1B, RBP1, CHD9, HNRNPDL, RBMX, KIF21A, JPT1, MAP4K4, SVBP, HP1BP3, LUC7L3, NSD3, BTG1, SYT1, ANKRD12, TCEAL2, ARL4D, BLOC1S1, KLC1, NREP, PET100, STMN1, MEIS2, PTMA, PCSK1N, HNRNPA0, CELF2, SMDT1, SNRPN, SET, TLE5, CIRBP, BCL11B, FEZ1, TTC3, MAZ, DPYSL2, NDUFB11, CKB, MEX3A, CCDC28B, RBFOX2, GADD45G, KDM5B, ARID4B, TUBB2A, RAB4A, TMEM160, BEX1, GNAS, RTN1, HMGN1, BCL11A, MAP2, TAC3, CD24, RUNX1T1, MAP1B, SEPTIN6, TUBB2B, PAFAH1B3, ZNF428, AKAP9, PNN, DDX5, VAMP2, UPF3A, CALM3, HNRNPD, QKI, DLX1, GPC2, SF3B1, FAM89B, RSF1, HDAC2, DLX5, NOVA1, HNRNPK, TUBB3, MARCKSL1, TMSB15A, ZBTB20, MAD2L2, ID2, JUND, PLXNA2, IRF9, SFPQ, H3-3B, N4BP2L2, CBX1, PAIP2, PRMT2, STMN2, RTN3, KIDINS220, KHDRBS1, C12orf57, PCM1, TBCA, SMARCA4, CRMP1, HNRNPA2B1, FAM133B, METTL9, FNBP1L, FOXG1, TUBB, SUMO2, HNRNPH3, NICOL1, NNAT, WLS, SCG5, RPAIN, NDN, FXYD6, CHD3, CCDC88A, PBX1, EIF4A2, BRI3, TCF4, ARGLU1, TCEAL4, CALM2, TCF12, SIX3, IP6K2, GNG3, ARL3, PLPPR3, NGRN, DLK1, GTF2I, TMEM123, DYNC1I2, STMN4, TXNIP, H3-3A, SMC3, GPM6A, COX6C, SOX11, DLGAP4, OLA1, PAK2, MORF4L1, TERF2IP, WSB1, APLP1, BPTF, C11orf96, HNRNPA1, ELAVL3, INAFM1, GAP43, TUBA1A, FDFT1, RSRC2, CCNI, SSBP2, EIF4G2, MACROH2A1, BASP1, SRP9, PTMS, PFN2, CSNK1E, BEX2, CHL1, PNRC1, PRDX2, STAT1, PNISR, NPY, PSIP1, MSI2, CFDP1, C18orf32, CADM1, GPM6B, PEG10, GABARAPL2, SOX2

Column: FSB2-36-0-s001.xlsx-Table_S5-Unnamed_53
Caption: Reactome Pathway Database https://reactome.org/ or Metascape https://metascape.org/ and the results are provided in Tables **S3**  Table S1‐S6  Click here for additional data file
Genes (71): HMGB1, RANBP1, C12orf75, RBM42, RPL31, CHCHD2, RPL36A, RPLP1, RPS18, RPS3A, HMGN2, RPL12, CRYAB, ELOB, TCP1, RPS17, RPL37, FAU, RPS27, RPS29, RPS16, EIF4G2, UBA52, SELENOH, RPL27A, RPS2, MIF, RPLP0, RPL7, RPLP2, RPS21, RPL5, RPL32, SET, RPL41, BAG1, CYCS, YBX1, HSPB1, RPS15, SNRPC, RPSA, MZT2B, PPP1R14B, EIF4A2, SPP1, RPS10, RPL22, RPL30, MAP1LC3B, UBL5, RPL37A, RPS12, RPS19, TAF1D, RPL9, SNRPB, TMA7, RPS20, ANKRD1, BTF3, RPL35, RPS28, GADD45A, UQCRH, RPL13A, RPL38, ODC1, S100A10, RPS15A, GLO1

Column: FSB2-36-0-s001.xlsx-Table_S5-Unnamed_57
Caption: Reactome Pathway Database https://reactome.org/ or Metascape https://metascape.org/ and the results are provided in Tables **S3**  Table S1‐S6  Click here for additional data file
Genes (363): UBE2L6, TIMP1, PLAU, PTX3, CXCL12, S100A2, STAT1, EPS15L1, TRAF1, SLC25A37, LY6E, CASP1, CD274, TAP2, CDO1, DUSP23, RAB5IF, HKDC1, SEC61B, RBCK1, FKBP11, GPR84, IFI30, HLA-DPA1, CTSD, SCARB2, RAB4B, C1QL2, NRP2, ACAA2, SERF2, CDCP1, ZC3HAV1, PSMB8, HLA-C, MVD, NMI, EMP3, GALNT9, GJB2, LYN, MTHFD2, PPIB, CD38, SLC3A2, CDK2AP2, METTL23, GNG11, SCML1, MAP3K8, PKM, ATP6V0E1, ISG20, IL15RA, CD82, SORD, CYBA, IL32, ALG2, IFNGR2, ADAMTS9, INPP1, CHN1, RARRES1, S100A6, SH3BP1, LGALS1, TGFBI, FBLN5, CFH, TNFAIP2, PILRA, SLC43A2, BST2, PSMB10, TNFRSF12A, DUSP5, SOCS1, CLDN1, GPR35, METRNL, ANPEP, ITGB8, DNAJB6, CCDC85B, PITPNA, HLA-B, TICAM1, HLA-DRA, SEMA3C, IL15, TNFSF9, IFIH1, C1S, GBP1, ABCC3, IFI35, GUK1, CSF2, IFI27, CLU, CCND1, IL6, CXCL8, UXS1, GRIA3, VAMP5, DKK3, CYSTM1, IRF1, PML, PMEPA1, SMIM3, PSMA4, BDNF, SMAD3, DLG1, NFKB2, CTSW, COL7A1, CRIP1, HLA-F, SCARA3, CXCL2, C1R, IL4I1, NANS, PARP14, BTN3A2, ARHGAP22, GYPC, CDKN2B, EVA1B, CIB1, CTSB, ID2, THEMIS2, IFITM10, HLA-DQA1, BACE2, PLPP3, MFSD2A, BTG1, DEGS1, GCLM, ADGRL4, COXFA4L3, TGM2, HM13, CHI3L1, FN1, UGCG, RUNX2, PSENEN, LMAN1, TAP1, IL18BP, B3GNT7, ITGA1, DUSP1, CA12, CALCOCO2, TWF2, SDC4, PLAT, PSME2, NPTX2, RFFL, EIF3M, AOPEP, LGALS3BP, ITM2C, IL33, SMOX, NTM, OAS1, TRIM22, POU2F2, NFKBIZ, MKNK2, PLD3, PNPLA2, TMEM54, PTP4A2, PSME1, NFKB1, TNFSF13B, HLA-E, SUSD6, SLC2A6, ITGA3, ZFP36L1, FKBP10, IL6ST, RAB13, P4HB, CCL20, CARD16, LIPG, IFI44L, ME1, WARS1, SHMT2, GPX4, PPFIBP1, CD74, RNF213, NUB1, DRAP1, LAP3, TNFRSF18, PIM2, TAPBP, APOBEC3G, GSTO1, IRF3, TCIM, PDIA6, TGIF1, HSP90B1, SLC39A14, KANK2, OASL, SH3GL1, RBMS1, IFI44, CXCL10, SOCS3, GSTK1, UBALD2, G0S2, FAH, WNT5A, HLA-DPB1, MGLL, MYDGF, S100A11, BID, IFITM3, GBP5, SAMD9L, CPXM1, GFRA1, TFPI2, SLC15A4, CXCL1, RAB42, TALDO1, ATOX1, FHL2, GADD45G, POR, CD40, HLA-A, COL6A2, TNFRSF14, IL11, CD70, CD47, RILP, CLCF1, HTATIP2, CTSS, IFI27L2, ATF3, AIM2, CD44, NQO1, CDKN2A, BRI3, PSMB9, INHBA, ITM2B, GBP4, TIFA, TNIP1, BIRC3, MPG, H2AC6, RAC2, ERAP2, CHRNA1, VCAM1, PARP9, MT1A, BBLN, JUND, APOL2, SSR4, SLC16A3, IFI6, HLA-DMA, ABHD16A, ASS1, GFPT2, POLD4, TNFAIP6, CXCL6, TNFSF10, DBI, XAF1, RNF114, HLA-DMB, HMGA2, PMAIP1, B2M, FOSL1, AKR1B1, ISOC2, SLAMF8, SOD2, HLA-DQB1, ECE1, DNPEP, CEBPB, PTGIS, LCTL, MT2A, KIAA1217, UNC5B, DDIT4, C3, SEC22B, WFDC2, RCN1, GDF15, PLGRKT, HLA-DRB1, GBP3, CXCL9, RND3, TMEM208, PLAUR, BET1, TYMP, APOL1, DIRAS3, TNFRSF6B, DAXX, NNMT, ERGIC1, FTH1, CTSZ, PSMA5, CST3, PDIA3, IFITM1, FUCA1, GCHFR, FAT1, ISG15, SIGIRR, KCTD14, PDLIM4, HAPLN3, EMID1, PLAAT4, PAX8, POMP, P2RX4, CXCL11, TANK, RPL28

Column: FSB2-36-0-s001.xlsx-Table_S5-Unnamed_61
Caption: Reactome Pathway Database https://reactome.org/ or Metascape https://metascape.org/ and the results are provided in Tables **S3**  Table S1‐S6  Click here for additional data file
Genes (202): GAS7, HSPG2, GULP1, CNPY2, FSCN1, GLDC, UQCRC1, RGS16, WDR1, PTN, PMEPA1, P2RX7, LOXL2, PLP1, PLPP4, CRYAB, CYTL1, H2AZ1, HSP90AB1, CSRP1, SEPTIN2, FXYD6, TXNIP, IDH2, PDGFB, PDIA6, C1QL1, CLSPN, FERMT2, EMP2, DAG1, PEG10, PTMA, NDUFB8, SOCS2, COL5A2, HEG1, H3-3B, SLC15A3, PDLIM7, CSNK1A1, CALU, L1CAM, EID1, CRLF1, CRABP1, TUBB, RHOA, S100B, IGFBP2, MYLK, NCAN, ANXA6, RAC1, COL18A1, HNRNPM, ACTB, CD81, GNAI2, COL8A1, DOCK7, YWHAB, SEPTIN7, PPP2R3B, HNRNPDL, PALM2AKAP2, HNRNPH3, PLEKHO1, HNRNPK, FABP5, KHDRBS3, SEMA3B, PLOD3, DBI, ACSL3, NTM, AIF1L, PEA15, ANXA2, FAM114A1, TMEM47, PDGFA, APEX1, HMGB1, RPS19BP1, HNRNPA2B1, ECM1, FSTL3, PLAC9, ENG, SIRT2, ID3, LSAMP, NREP, EDNRB, PLAT, LRRCC1, TIMP3, SLC35F1, ACTN4, TUBA1A, PA2G4, MCAM, MFSD12, ST3GAL4, ADARB1, HNRNPAB, EPB41L3, ZCCHC17, PTPRZ1, NES, COL1A1, TRAF1, CAVIN3, THBS1, QKI, RALA, BEX1, CLIC1, CNN3, MMP15, IGFBP5, EIF4EBP1, HSPB2, ARHGAP24, MAP4, MARCKSL1, SOX10, CD99, SMARCE1, COL11A1, CNP, VIM, PEBP1, TUBB3, TNC, GPM6B, ANXA1, FOXD3, ARPC5, SERPINE2, DAAM2, COL4A2, SMS, COL5A1, PLPP1, COL4A1, RDX, LPP, NUCKS1, TGFB1I1, CCND1, GNG2, RASSF4, ANAPC11, HNRNPD, STMN1, FRMD4A, TUBA1B, STMN4, VWA1, MMP2, PCBP4, ITGA6, MSC, GSN, SPARC, GAP43, NGFR, ZNF22, HNRNPA1, SET, KLF6, SRSF2, RCAN1, CALD1, ACTR2, PEPD, CDH11, TALDO1, TCF4, HMG20B, CDK2AP1, TMEM121, FUS, TRIM58, DBNDD1, CD83, SFPQ, METRN, CADM4, IL7R, LMNA, CDH2, ANXA5, PMP22, RHOB, SGCE, TPM4, PPP1R14B, COL9A3, TMEM59L

Column: FSB2-36-0-s001.xlsx-Table_S5-Unnamed_72
Caption: Reactome Pathway Database https://reactome.org/ or Metascape https://metascape.org/ and the results are provided in Tables **S3**  Table S1‐S6  Click here for additional data file
Genes (141): COL6A3, STARD4, CAVIN1, STC2, FLT1, ITGA1, INHBA, FGF1, NREP, CAVIN3, SDC2, HHIP, ENG, ITGA5, MAP3K7CL, COL4A2, VCAN, CTHRC1, TUBB6, RGS10, COL6A1, CALD1, LOXL2, SSR3, SERPINH1, COL5A2, GPX8, MYL9, PLS3, SPARC, KDELR3, RGS4, COL1A2, FN1, PLOD1, COL1A1, MSC, GREM1, THBS1, KCNG1, NTM, FOXP1, NPPB, AEBP1, RGS16, DLC1, PHLDA2, PDLIM2, H2AJ, NR2F2, PPP1R14A, GJA1, CCDC3, KRT7, COL5A1, OSTC, IL1B, COL4A1, SRM, ITGA11, IGFBP4, SERPINE1, ECSCR, BGN, KRT18, KCTD20, ACTG2, CLEC11A, TFPI, EMILIN1, DAB2, MYO10, CD248, KDELR2, FERMT2, SERPINB2, FSTL1, NCOA7, FGF2, TAGLN, COX7A1, LTBP1, MMP1, FBN1, TPM2, RCN3, CCL5, POSTN, PDGFA, ANKRD1, MICAL2, LGMN, FKBP11, ADAM19, CTPS1, CCL3, FSTL3, SRGN, ARHGDIB, CPPED1, TGFBI, CALU, CCN2, TM4SF1, SELENOM, MSRB3, PCOLCE, FRMD6, COL6A2, IGFBP7, GALNT1, ANXA6, SORBS2, SPHK1, LDHA, AMIGO2, COPZ2, CDH11, DSTN, C12orf75, COL3A1, GMFG, ITGAV, PAPSS2, PAPPA, SEPTIN11, COL8A1, C1orf54, UACA, DSP, FAP, CKAP4, STING1, STK38L, LMO7, CCL3L1, ID3, LOX, PDLIM5, AKAP12, TPM1
